Paper: PMC5629023 (part 2 of 2)
Source: Rummagene, which extracts columns of genes from supplementary tables. Genes are given as human symbols even where the study used another organism, and not in the table's order.

Column: elife-29156-fig3-data1.xlsx-Figure_3_-_Source_data_1-QRT-PCR_analysis_of_DE_genes_in_validation_cohort_delta-delta-CT
Caption: (n = 8) and Fulani + P.fal (n = 5) (mean ±SD) (Also see **Figure 3—source data 1**)  qRT-PCR analysis of selected DE genes in monocytes of validation cohort of Mossi –P.fal (n = 4), Fulani –P.fal (n = 10), Mossi +P.fal (n = 8) and Fulani +P.fal (n = 5) (mean ±SD)
Genes (15): RFXANK TRAF7 SQSTM1 GAA IRF5 FES TOLLIP DUSP8 NFKBIE ARID3A GAPDH FURIN IRF3 ALDOA OSM

Column: elife-29156-supp2.xlsx-A_All_significantly_DE_genes-Ensembl_Gene_ID
Caption: We next analysed the transcriptional response of monocytes to P.falciparum infection (**Supplementary file 2A**)  (A) List of all significantly DE genes in monocytes for all comparisons (adjusted p-value<0.05, shown in red). Where gene symbol is listed in red, gene is not significantly DE in Fulani +P.fal relative to Fulani –P.fal. (B) List of significantly DE genes in monocytes of Fulani +P.fal relative to Fulani –P.fal (adjusted p-value<0.05). (C) List of significantly DE genes in monocytes of Mossi +P.fal relative to Mossi –P.fal (adjusted p-value<0.05). (D) List of significantly DE genes in monocytes of Fulani +P.fal relative to Mossi +P.fal (adjusted p-value<0.05). (E) List of inflammasome related significantly DE genes in monocytes of Fulani + P.fal relative to Fulani –P.fal (adjusted p-value<0.05). (F) List of transcription factor binding sites enriched at significantly DE genes in monocytes of Fulani +P.fal relative to Fulani –P.fal. (G) qRT-PCR analysis of selected DE genes in Fulani cohort for RNA-sequencing analysis. Fulani –P.fal (n=7) and Fulani +P.fal (n=3) (mean ± SD)
Genes (1180): TFEB DGKZ CLPTM1L PAOX FASTKD4 RPS15 CRELD2 HYAL2 CATSPER2 DPP9 RFNG PHETA1 ZNF142 C19orf53 IDH2 SHMT2 POLL ZMAT5 FAAH ARMC5 MAU2 TAFAZZIN PUF60 ARRDC1 EEF2 FURIN AP2A1 DTYMK BIN1 SUN2 EXOC3 RABAC1 MON1B SLC8B1 CLCN7 GPS1 NCKAP5L FLAD1 ALYREF PHKG2 DELE1 CDK10 BTBD2 TFAP4 RPL13 PGAP6 TBC1D3B GTF2F1 CDK6 RORB BAP1 SCAPER RPS6KC1 PRMT1 RPS19 LETM1 IDH3G AKAP17A GNPTG FCGRT TSPAN17 KMT2B TMEM150B IER2 SREBF1 STEAP3 CDYL2 LRSAM1 GAA RRP9 SPHK1 CPTP STK25 LONP1 DTX2 VPS18 TBC1D9B TNFRSF14 ABCC10 TRUB2 SEC13 ATXN7L2 H4C1 GSTP1 WDR46 TSPO MRPL54 NRXN1 MRPL4 MIDN RPS2 FAAP100 CSRP2 PSMB4 RIMS2 CDK18 SH3GL1 ADPRS NLRX1 DDRGK1 STRIP1 FGD2 DBF4 NRXN3 ECH1 XRCC1 FARSA TRPT1 GIGYF1 ABCA13 RNF166 APEH LLGL1 SNAI1 KCTD13 TEPSIN HSPA1B GRK2 FAM3A RPL35 TYSND1 BAHCC1 DOCK3 DLG2 TMEM259 CHAF1A PIGT SELPLG FPGS ANXA3 UBAC1 ACBD4 NAALADL2 PKD1 ZNF574 CDC42EP2 NFIL3 PCIF1 EGLN3 CAMK2G MYBBP1A RAD23A TSSC4 NADK APOBR MPND CTDP1 PHC2 SCAMP3 S1PR4 SPON2 BCKDK XAB2 ALKBH5 DXO ARHGAP4 SGSM3 SLC43A1 SIGIRR SLC25A1 CYC1 TUBG1 CLK3 MRPL28 GDPD5 NINJ1 ZNF688 MAP1S TAPBPL POLRMT IDO2 LRRC8A UBXN6 LRP1 TSC22D4 CITED4 SCAND1 CYBC1 DCTN3 COMMD5 KHSRP SLC25A6 CFP MYOM1 VPS4A AKT2 EMP1 BBLN AP1G2 FKBP2 TCF25 CHCHD5 EMC10 LY6E GSG1L CD14 SMARCD3 KIAA2013 ARHGAP45 UBALD1 PRMT2IP MAF1 ACADS SPTBN5 DCXR TNFAIP2 PLXND1 TMEM109 EHMT2 MBD3 MED25 TSLIG3C CABIN1 UBA1 PHRF1 RHBDF2 EDF1 AIFM3 SEMA3A SETD1A PARVG MRPL17 PICK1 PSMB10 CCND3 NME3 CAPN1 DNAJC4 FCHSD1 CUL3 TJAP1 CCNQ PHB2 HMG20B FHOD1 POR AKT1 ZYX SHKBP1 NCLN RNASEH2C NFAM1 H4C5 SHARPIN MYO15B MIGA2 ENGASE HDGFL2 AUP1 ADGRG3 BSDC1 MAP3K14 RNF126 CCDC122 H2AC8 SHROOM1 PFKL WDR6 CNNM3 SLC38A10 GTF3C5 STXBP2 TECPR1 HDAC7 ZPLD1 POLR2E KEAP1 ZBTB20 FLOT2 U2AF2 SGSM2 NCDN RHOBTB3 DLG4 EPN1 GSTZ1 ATG9A PDE1C ADAMDEC1 PPP6R1 PPP1R9A ZER1 P4HTM SNRPA PPP1R12C VPS51 ZBTB48 TRIM28 RFXANK GRAMD4 DHX38 ACAP1 WIPI2 PPP2R1A FSTL3 TCIRG1 HPS6 NEU1 DDA1 SLC25A40 IRF3 NUP210 CRTC1 SLC35A4 AP1M1 SH2B1 CSK ASCC2 MOB2 SMARCB1 GBA1 MROH6 ZAP70 DDX39A SLC15A3 CIB1 ZC3H7B APBA3 SLC16A5 MED22 ASGR1 PTPA CDC34 PKN1 GNB2 ARHGAP32 ALDOA RPL36 TMEM219 COXFA4L3 CDAN1 FKBP8 TIMM13 TBC1D17 ACTR1A ASPH WDTC1 FGD3 CENPX OLIG1 ASL ATF6B RPLP0 CAPG GLYCTK RELT ATP13A2 ZNF512B H2BC10 HOMER3 TIMM17B MRPS2 MPRIP PSEN2 PRRC2A RIPK3 GET3 UST PPP1R9B TYK2 AMDHD2 MAD2L2 SLC4A2 TOP3B SLC61A1 PNPLA6 CENPT E4F1 GPRIN3 CEP128 NLRC5 CALHM6 SCYL1 ACAP3 MOB3A GGA1 USP19 ARHGEF1 PADI4 OSM PNKP SELENON PLXNB2 CCHCR1 PTCD1 GPR34 ACTN1 RPLP1 VPS25 SF3A2 ZDHHC12 FCHO1 PIH1D1 NAPA BCL9L UNC13D TMEM176B ARMC6 MVP HCFC1R1 TAOK2 COPG1 CXXC1 MCRIP1 PEX16 DACH1 GPR137 SPON1 DPYSL3 AFDN PIAS4 GMPPB ELOB SUPT5H PLOD3 DDX49 DNPEP RUSF1 PQBP1 CDIPT UBALD2 TMED9 MDGA2 ZC3HAV1 OGFR STK11 VILL THBD UCKL1 ACO2 ISOC2 DNM2 OTUB1 PATZ1 SECTM1 ARHGAP6 BCR SLC10A3 ADIPOR2 CD151 LDB1 ECSIT RNH1 NEB PHLDA1 FBXO6 ARHGEF2 OSBPL7 FBXW5 NUDC NR1D1 PPP1R35 RHOG PPP4C NDUFS7 BET1L BCAP29 ICAM2 RAB11FIP3 RNF150 ADRM1 TTC7A AURKAIP1 RUSC2 USP20 CUEDC2 SLC26A6 NPRL3 SCRIB DPP7 LRRC25 TASP1 FAM174C MBD5 UQCR10 CLMB CRAT DEF8 VSIR CHMP1A PRPF6 OSBPL5 STRN4 H4C6 SUPT3H MAP2K3 DGCR6L FZD2 TMEM147 FERMT3 KCNAB2 H4C2 RGS14 CHI3L1 PDLIM2 BRMS1 MAZ STK11IP C11orf68 SLC1A2 LMAN2 TRAPPC14 PTOV1 NAPRT KATNBL1 HK3 FIS1 POLD2 COPE SBF1 PI3 FANCA MKNK2 FGGY ZC3H12A PARP3 SNAPC2 CMTM3 ATP6V0D1 UROD ALS2CL GALNT3 NELFB CLTB PDAP1 VAV3 USP53 SPRYD3 FZR1 CD81 RASAL3 BRI3 BMF RPS9 BEX1 B4GALT7 INTS5 SLC25A39 NAGPA UQCRC1 NUCB1 ZNF282 DPP3 MXD4 TWF2 PCDH9 CPVL GRHPR SYMPK PLD3 LTBR MRPS18A GUK1 PORCN COMT SSNA1 MED24 NUP214 MYH9 CENPB PLBD2 SF3B5 ASB6 PGAP3 PRDX5 GALNS SART1 DPF2 CTDSP1 ATP6AP1 EPHB1 MUS81 CIMAP1B GPR35 NOSIP PYGB VRK3 WDR81 RRBP1 DEAF1 WAS APRT RNF40 MYDGF ZSWIM1 TKT MICALL2 ACTN4 AP5Z1 ATPAF2 FBXW7 PTGER2 PRKN BCL3 GPATCH3 RABGGTA CSF3R CIAO2B ARFGAP2 VPS16 NARF DHX16 NDUFB10 NUMA1 SYVN1 REX1BD YDJC FAU NMRAL1 IPO13 RAB38 SRGAP2C CCS E2F4 ZNF319 MRPL55 KXD1 CNTROB METTL26 MAP3K3 SBNO2 DPH1 CFAP20DC ATG101 CCDC200 ADCK2 NR1H2 NOC2L CDK2AP2 WDR24 TECR TNFSF8 UBE2O NT5C ZDHHC2 ITPK1 NIBAN2 OPRL1 ADAM28 HMOX1 GPI AMPD2 PGGHG PELP1 EEF1D ENTPD6 SH3BGRL3 GYS1 P4HB SCARB1 MAFK AAR2 ARHGDIA MEGF6 H1-4 INTS1 UNC79 KLHL3 CDC37 CELSR2 KDM4B DUS3L CCDC97 INTS11 EPHB2 ABTB1 MLST8 STX10 DDX54 IFFO1 CIC GRAMD1C GPBAR1 EIF4EBP1 TMEM140 FSCN1 STAT5A GPSM1 G6PD PNPLA2 CLHC1 DHRS4L2 CEACAM4 PACS2 ANAPC2 LRP3 MAP2K7 CPAMD8 WDR83 ZNF804A C2CD2L NUDT18 SH3GLB2 TRMT1 RNF31 LAMTOR4 HGS PDLIM7 DNPH1 CTSD UVSSA ZSWIM8 IMP4 TBL3 CLUH SLC7A11 ARHGEF11 MICAL1 CTBP1 ATXN7L3 NLRP12 EPB41L4A GSDMD TANGO2 POLM KPTN SIRT7 SQSTM1 SEMA4B RENBP NDUFV1 EPHB4 SPSB3 SPAG7 RARA PINK1 CARD9 CCNL2 CHPF2 RPS5 UBXN1 HDAC5 C19orf38 TEX264 PEMT GRINA ZNHIT1 EIF3K SNRPB FADD POLG USF2 MFNG SLC35B2 ELL VPS11 SLC2A6 SUV39H1 SSBP4 LRCH4 PTGES2 RPLP2 INO80E CCDC88B MAP3K11 POLD1 RAVER1 MYO1F PRPF31 KCTD5 NUBP2 MAP2K2 IL17RC TACC3 MAN2B1 NFKBIE ERCC1 RPL28 PCK2 WDR45 TNFRSF1B TMEM94 YPEL3 INPP5K PIEZO1 TAF1C DCAF15 PRKCZ TOMM40 EML3 ERG EDC4 RANGAP1 NRP1 ZNF446 MUL1 IRF5 MSRB1 NEK11 DUS1L RAB1B MPV17L2 SIPA1 RPS6KB2 LGALS9 FES MAP7D1 ARID3A COX5B CLEC5A RPL8 SEPTIN9 TALDO1 KCNK13 CCAR2 TESK1 BOP1 FCN1 DUSP7 RAC2 COMMD4 UBIAD1 WRAP73 RAB35 BORCS6 PLEKHJ1 FASTK DUSP2 ADISSP PSMD8 ZNF324 TNNI2 URM1 NEURL4 TUBB4B DNASE1L1 TRAP1 ANKRD52 CD82 SGSH PER1 SLC1A5 FUOM MYG1 PPIB PRDM5 PIK3CD SPAG16 MLXIP GCN1 ATP2A3 HDHD5 SULT1A1 RAD9A FOSB HDAC11 BSG PSTPIP1 TIMM50 SCRN2 AP1B1 ABCB8 MCRS1 RPL18 MAPK8IP3 H6PD CC2D1A NISCH NKG7 TOLLIP GPR162 ACTR1B TUBGCP2 HMOX2 ARHGEF40 DNAJB2 CCDC22 PANK4 JUNB PGLS MICALL1 COX4I1 DDX51 GNAI1 PRR12 GFUS HLA-E CDC42EP1 GAK DRG2 PPP1R18 TBKBP1 RASSF7 FOXK2 SPG7 GAPDH MCM5 NATD1 DCTN1 RILP RPS28 CLPTM1 TYMP ZNF467 SHC1 SIRT2 TOR4A TMEM120A EIF3G SSU72 ERCC2 ABCD1 PTBP1 FEM1A LDHD TRPV2 CANT1 SCAP PIN1 AGTRAP AAMP CYBA MPI GRN CAMK2D ARF1 TBC1D10C CATSPER1 IKBKG STAB1 TBC1D2 PLCL1 PNKD RRP7A ZNF646 TUBB G6PC3 ALG3 RNF220 ARHGAP1 IFITM2 PIP5K1C POLR2J DEDD2 NTMT1 LIMK1 CNOT3 MPG AIP GPX4 RNPEPL1 BCL2A1 NADSYN1 UNC5C CPSF4 TRPM2 SLC25A19 KMT5C ZBTB7B VPS9D1 NCF4 GRK6 SMIM29 EIF6 GPR108 SPHK2 PDK2 LZTR1 BICC1 UBXN11 SPOUT1 MIER2 COMMD9 SEPTIN11 SLC12A9 ULK1 LSM10 SPINT1 ELAVL4 FLII UBOX5 UAP1L1 CCDC159 ADAM15 DOK3 HCFC1 GFER SDF4 ATP13A1 YIPF3 SMARCD2 KATNB1 NCF1 RPL29 SH3TC1 PLD4 JMJD8 TLE5 CES2 CLASRP TRAF7 CST3 FRMD8 CORO1A GBGT1 AGAP3 RPS19BP1 ITGB2 ZNF787 PCYT2 HAGH TUBA4A ICAM3 PDXK RNPS1 ESS2 CD37 ARFRP1 SCAMP2 SLC11A1 CTSW DOLPP1 MIIP RANGRF GRAP H1-10 PIGO ZNRF2 PCED1A CYB5R3 SRRT CIAO3 MGAT4B ARFGAP1 KLF16 EIF1AD IRF7 DBNL DOCK10 MACC1 TMEM134 CORO1B WDR13 TSPAN4 TMEM214 MOGS TMUB2 UPF1 WDR17 CDPF1 EML2 JRK LRRC41 DNAJB12 TUSC2 ARL8A CSNK1G2 DHX37 TOR2A PSD4 CYTH4 LPCAT4 DVL2 NANOS3 TIMM22 EXOC7 CHCHD10 RNF187 MAPK10 RBM42 SOX5 TATDN2 SEMA4D SMARCA4 MYO16 TMEM129 DDX19A RPL19 MRPL10 GPHN ZFTRAF1 CPSF1 MVB12A P2RX7 ARB2A INF2 DEF6 ANKRD13D NCS1 PEPD PAFAH1B3 KDM6B UNC45A TUBGCP6 HNRNPF P2RY8 GATD1 AGPAT2 IQCE COASY PRX HGH1 TAB1 DHX30 NR4A1 TMEM161A SERF2 GPAA1 TMEM115 IL17RA FBXL8 RUVBL2 GMIP TBCC DDOST RPL18A TSR3 PREX1 FHIP2B AP3D1 SLC12A7 SSR4 SLC27A1 FAM78A SYNGR2 RPGR ARAP1 YIF1B TMEM208 ABCD4 MPST LRPAP1 REXO1 AKNA MID1IP1 FAM32A WDR19 LMF2 HAAO TMEM11 SACK1G JMJD4 HPS1 UNC93B1 PLOD1 ATP6V0B SGF29 SGMS2 LSM14B KLC2 GIT1 AHCY UBA7 LIMD2 TRMT2A CSNK1E FGF13 ATRNL1 KCNMA1 TRABD MAPK3 PAQR4 TAMALIN MLF2 TMUB1 RBBP8 TRAPPC6A DUSP8 ALKBH7 LYSMD4 MAN2C1 DOK1 YIPF2 ZFPL1 TBCD SH2D4B KCNJ2 PLCB2 IL4R RNF113A HEMK1 COQ8A SESN2 HSF1 NDUFS6 GSN RBM10 PGAM5 CC2D1B MIB2

Column: elife-29156-supp2.xlsx-A_All_significantly_DE_genes-Gene_symbol
Genes (1179): DACH1 FOXK2 IFFO1 MBD3 CD81 SLC2A6 AKNA PIH1D1 FERMT3 LMF2 SCARB1 DGKZ UBAC1 TECR UBXN11 ACTR1B HGS RPL28 FGD3 ARHGEF40 MAN2C1 NR1H2 TRAPPC6A SH3BGRL3 AUP1 RPL36 SMIM29 NEU1 NRP1 KIAA2013 PIP5K1C CAMK2D COMMD4 SCAP MRPL55 ATP2A3 RNPEPL1 KCTD13 SSR4 ARHGAP32 RPS19BP1 RAD9A CCDC22 GIT1 ZNHIT1 SHARPIN TRAF7 SGMS2 SSNA1 ATP6AP1 IQCJ-SCHIP1 CSNK1E ULK1 DHRS4L2 NUDT18 TECPR1 RAB11FIP3 DPP9 FHIP2B POLR2E H4C1 KCNJ2 RAB35 EPHB2 CD82 KLF16 GYS1 SELENON ZER1 KDM4B NME3 CTDP1 SULT1A1 RABAC1 STRN4 SART1 TIMM13 DEF6 ZAP70 NEURL4 PLD4 ATP13A1 FURIN NOC2L TUBB AP3D1 LRRC41 GRAP MRPL4 SYMPK ABCD4 AP1G2 ALKBH5 MRPL17 FANCA UQCR10 CSK YDJC SLC25A40 ADAMDEC1 MBD5 TRABD STXBP2 SEMA4B WDR17 PDLIM7 RNH1 RNF150 PLXND1 ATP13A2 C2CD2L VSIR WDTC1 AP1B1 CAMK2G RNF113A ARMC6 TRPT1 CLCN7 RNPS1 YPEL3 SGF29 EPHB4 POLD1 FAM174C PKN1 GPI UBA1 DNPH1 ARHGEF1 TOMM40 LDB1 NUDC MYO16 ATP6V0D1 HMG20B GET3 SNRPA CDK10 SCYL1 SLC11A1 GRK6 DDX19A SEPTIN11 CLEC5A MYG1 ZC3HAV1 DPF2 KMT2B APBA3 GSTP1 CDYL2 MPV17L2 FHOD1 IQCE CES2 REX1BD SH2D4B C19orf38 PFKL TMED9 NLRC5 WDR24 TEX264 MVB12A PLEKHJ1 CDK6 NCS1 FZD2 SHC1 RENBP NADSYN1 ZNRF2 ADGRG3 SYNGR2 TRMT1 FLII TALDO1 AAR2 CLTB CALHM6 ARF1 SNRPB ARID3A NUP214 NT5C RASAL3 TYK2 OGFR HSPA1B MIER2 YIPF2 MLF2 SPAG7 IL4R CYTH4 UROD TMEM147 ARHGAP1 SPON1 MICALL1 CLASRP CFAP20DC EIF3K HEMK1 HDAC7 NTMT1 MYOM1 NFIL3 GBA1 JUNB VPS51 WDR13 FGF13 TRAPPC14 HCFC1R1 RPS6KC1 SPHK2 SUV39H1 CC2D1B USP53 DDX54 SMARCB1 PRDX5 ELOB BIN1 WDR19 ERCC2 EEF1D GALNS RPS9 RPS19 NCLN BCR RNF166 HYAL2 PAFAH1B3 GDPD5 ARB2A OSBPL5 FAM78A ASL MAFK VPS16 LSM14B OSBPL7 SPHK1 PARVG GPHN KCNK13 ARHGAP45 SLC26A6 LSM10 RPS2 MCRS1 GPX4 ADISSP PEX16 TRIM28 DDX49 CLPTM1L NDUFS6 CLUH TNNI2 FLOT2 WDR81 PLCB2 TCF25 WRAP73 HDHD5 NUP210 CSNK1G2 ZDHHC12 ZFPL1 CHPF2 EEF2 AURKAIP1 TBCC DNM2 LRRC25 POLR2J EPHB1 STAT5A UBXN1 MYO1F SIRT2 MGAT4B UNC93B1 CDC34 TMEM150B NDUFV1 CIC CDAN1 FKBP8 CXXC1 ESS2 RPL8 IDO2 EML3 DNAJC4 SLC25A6 PPP2R1A MROH6 PSD4 AFDN KATNB1 MYO15B ZSWIM8 GPS1 TUSC2 CPVL NRXN1 PHKG2 SMARCD2 ECSIT GRINA LONP1 RPGR GGA1 PRR12 THBD IL17RC PQBP1 GSG1L DVL2 CHCHD5 PGLS CDC37 SF3A2 CHMP1A RPS6KB2 ACADS AP5Z1 MRPL54 MFNG SDF4 U2AF2 ZNF142 PIGO PTOV1 PER1 RUSC2 MAP3K11 WIPI2 SBF1 USP19 CYB5R3 LY6E RELT LRSAM1 H1-4 MCM5 ERCC1 ZYX PDAP1 RRP9 BCKDK PRRC2B MCRIP1 ADPRS DNPEP SUPT3H NMRAL1 NDUFS7 PHRF1 TWF2 MXD4 RNF40 PYGB B4GALT7 TMEM115 DCAF15 WDR6 RHOBTB3 RPL29 FSCN1 CORO1A EGLN3 MID1IP1 ACAP3 AKT1 NAALADL2 CRTC1 NLRP12 ARRDC1 CORO1B CNOT3 NDUFB10 KCNAB2 YIPF3 POLD2 PPP1R9B DHX37 SCAPER GRAMD4 GRAMD1C TEPSIN CYC1 PRMT2IP GNB2 FZR1 ZC3H12A ZNF688 P2RY8 NAGPA PANK4 XRCC1 SLC12A7 NCF4 SCAND1 MLST8 JRK PEMT PUF60 FADD BBLN DDA1 CC2D1A LRCH4 PGAP3 MAN2B1 UNC45A WAS GPR108 CCNL2 ZBTB48 ICAM2 HMOX2 GFER HK3 S1PR4 PSTPIP1 AAMP RUSF1 COX4I1 CANT1 BTBD2 CEACAM4 TRAP1 PGGHG DCXR PEPD VPS18 CAPN1 BRMS1 FSTL3 PCK2 MRPL10 EXOC3 FAAH DLG2 LRP1 ALG3 MACC1 MAP1S SESN2 CNTROB CENPB DDX51 RNF187 DLG4 FLAD1 TAB1 TMEM208 BET1L GPATCH3 DOLPP1 WDR45 RPLP0 FBXW5 PATZ1 DEF8 SH3GLB2 FBXL8 TBC1D3B EHMT2 MAPK3 METTL26 GLYCTK PHC2 LIMK1 MOB2 MPI TIMM50 TMEM134 GPR137 ALKBH7 PTCD1 NRXN3 MICALL2 TLE5 TBC1D10C PLOD1 TJAP1 RPLP2 ARL8A HMOX1 COMT FKBP2 ZSWIM1 RIPK3 ENGASE MED22 SEMA3A TNFRSF1B PPP1R12C RNF220 BAHCC1 ARHGEF2 TMEM129 MUL1 CUEDC2 ATRNL1 ASPH ABCD1 UNC13D ACTN4 VRK3 STAB1 BMF RNF31 TMEM11 P2RX7 PIEZO1 IFITM2 EIF4EBP1 LZTR1 RRP7A INF2 SLC1A2 DBF4 ARFGAP1 HGH1 ZNF804A RGS14 PNKP LRPAP1 DPP7 AP1M1 RAC2 CD37 SRGAP2C ANXA3 RORB CHCHD10 FCN1 NUBP2 POR DDRGK1 WDR83 CST3 TIMM17B PIAS4 DTX2 EDF1 PPP4C TSSC4 PELP1 TCIRG1 PRPF6 ARMC5 ARAP1 CCS ECH1 MICAL1 CDK2AP2 SNAI1 ATG9A ELAVL4 TNFSF8 P4HTM ATXN7L2 DGCR6L ASCC2 SGSH CHI3L1 RPL18A GTF3C5 CPSF4 ALS2CL GSDMD KLC2 CSRP2 PIN1 TASP1 ZNF282 RANGAP1 TMEM120A HDAC11 OTUB1 H6PD RFXANK CUL3 SLC1A5 CD14 MLXIP NOSIP DEAF1 CLHC1 SPINT1 CCAR2 SECTM1 H4C6 FASTKD4 IPO13 NFAM1 ARHGAP6 UBA7 TMEM259 CHAF1A TUBGCP2 UAP1L1 UBIAD1 JMJD4 NELFB TMEM161A VAV3 COXFA4L3 GTF2F1 IDH3G PSMD8 ACAP1 MAP3K3 TBCD HAGH TACC3 SOX5 BAP1 IKBKG AHCY PSMB10 MRPL28 ICAM3 DCTN3 MAU2 TOLLIP ELL TUBG1 C11orf68 SLC35A4 COQ8A SPOUT1 EIF6 SCRIB ZNF446 GIGYF1 ATG101 TSLIG3C YIF1B USP20 SH2B1 COMMD5 SERF2 SBNO2 TIMM22 PLXNB2 PSMB4 DPP3 TNFAIP2 FGGY IRF5 FES PAOX DHX16 CYBA TYSND1 MAP2K7 DUSP7 SMARCA4 TMEM219 GPSM1 CCDC88B USF2 PRPF31 APRT BICC1 GNPTG MAF1 MEGF6 IL17RA CATSPER2 MUS81 HDAC5 NEK11 SGSM3 SIRT7 SCRN2 TKT ARHGEF11 DCTN1 VPS4A INO80E KMT5C RANGRF SREBF1 TSPO GAPDH DTYMK DOCK10 MYH9 TAOK2 LRRC8A PTPA TESK1 UVSSA ZBTB20 RARA MED25 DDX39A POLG ABCA13 TBKBP1 DUS3L DHX38 KCNMA1 PTGES2 INTS11 MPND ADIPOR2 ZPLD1 EML2 GSN PINK1 SLC12A9 PNPLA6 KPTN HNRNPF ADAM28 KXD1 SLC4A2 H4C2 EPB41L4A BCL9L ACTR1A SLC61A1 SHMT2 DHX30 TOP3B TUBGCP6 GPR34 MVP SLC7A11 RPL19 MAP3K14 ZBTB7B PAQR4 CIB1 DEDD2 CTBP1 SLC8B1 ZNF646 RHBDF2 PRDM5 SETD1A FRMD8 ZNF324 TSC22D4 NISCH ITGB2 FBXW7 GPBAR1 KATNBL1 XAB2 TNFRSF14 ATXN7L3 GFUS TBC1D17 FIS1 RPL13 ISOC2 PLCL1 RBM10 PTBP1 URM1 EMP1 ZNF787 SIPA1 KDM6B PHB2 NADK CRELD2 OLIG1 ABTB1 FUOM BCL3 NR1D1 PPIB CENPT MAP7D1 COPG1 CNNM3 MYBBP1A GMIP CCDC97 UCKL1 TOR2A CMTM3 ENTPD6 EIF3G GNAI1 GCN1 MAPK8IP3 ATPAF2 C19orf53 OPRL1 EIF1AD NFKBIE BOP1 CLK3 TRPV2 SLC43A1 TBL3 SPSB3 SH3TC1 SCAMP3 NATD1 CCDC122 PRKCZ ARHGDIA PACS2 CRAT POLRMT NANOS3 SMARCD3 ATF6B PDE1C FAM3A SELPLG ARHGAP4 GAK POLM SRRT TRMT2A RILP CD151 MRPS18A STK25 UBOX5 TMEM140 GRN PHETA1 SACK1G TFEB SYVN1 ACO2 TAF1C PRKN RASSF7 AGTRAP TBC1D2 ANKRD52 SPON2 DUS1L NLRX1 ITPK1 DDOST COMMD9 PADI4 VPS9D1 IER2 BCL2A1 SEMA4D DBNL PPP1R9A GALNT3 STK11IP RPS28 ACBD4 VPS25 SUPT5H RUVBL2 CTSW LIMD2 GMPPB KEAP1 JMJD8 AP2A1 G6PD UBXN6 MKNK2 PIK3CD DXO PI3 POLL CPSF1 FOSB PRX CCNQ SHKBP1 TAPBPL TTC7A MAPK10 NPRL3 MIB2 ZC3H7B PKD1 RPLP1 PRMT1 CIAO3 TMEM176B CDC42EP2 SPRYD3 INTS1 RPL18 FBXO6 EXOC7 ZNF574 PCYT2 RPL35 MIDN P4HB TFAP4 TOR4A MPST DNAJB12 ZDHHC2 PCDH9 KLHL3 DPYSL3 LDHD STX10 TMEM109 DUSP2 RAD23A RIMS2 CITED4 AKAP17A TSPAN17 AGAP3 DOCK3 RAB38 AIP PDLIM2 PPP1R35 IRF3 FAAP100 SLC38A10 GRHPR DNASE1L1 SHROOM1 ASB6 SNAPC2 IRF7 SPTBN5 NCF1 DUSP8 BEX1 CTSD CATSPER1 FGD2 SPAG16 SPG7 SF3B5 MIGA2 PGAP6 H2AC8 NINJ1 TANGO2 PNKD PHLDA1 SIGIRR G6PC3 CCDC200 SLC10A3 SCAMP2 MAP2K3 SCO2 UBALD2 PRRC2A TSR3 LPCAT4 CPAMD8 MRPS2 MPRIP PORCN LGALS9 NAPRT TAMALIN ALDOA RPS5 UNC79 LLGL1 GPR162 SH3GL1 ANAPC2 STK11 FCGRT DOK3 SLC16A5 SEC13 CIAO2B DELE1 H1-10 KHSRP NAPA CABIN1 GBGT1 CDC42EP1 UPF1 GSTZ1 HLA-E BSG PLD3 TMUB2 SSU72 CDK18 ADAM15 PNPLA2 MDGA2 VILL FASTK DOK1 AGPAT2 OSM COASY LRP3 FCHSD1 SLC25A1 ZMAT5 ATP6V0B APEH ABCC10 RABGGTA LTBR INPP5K CIMAP1B TYMP COPE SLC25A19 GRK2 DNAJB2 HAAO MSRB1 VPS11 PIGT PDK2 MAZ RNASEH2C GPR35 PREX1 CDIPT ALYREF CLMB BRI3 STRIP1 ZNF467 ASGR1 ZNF319 INTS5 TRUB2 GPRIN3 UBALD1 SQSTM1 UQCRC1 NR4A1 ADRM1 RBM42 PDXK WDR46 RRBP1 PARP3 HPS6 E4F1 EDC4 PLBD2 AMDHD2 PSEN2 E2F4 NKG7 IMP4 RBBP8 HOMER3 CYBC1 NCDN CTDSP1 EPN1 TMEM214 GATD1 CPTP PCIF1 ERG PGAM5 RNF126 CDPF1 CSF3R NARF SLC25A39 MOGS RAVER1 FAM32A MAD2L2 PLOD3 TBC1D9B HPS1 TMEM94 SLC35B2 ARFGAP2 EMC10 DPH1 TRPM2 FCHO1 MYDGF RPS15 BCAP29 ARFRP1 H4C5 GUK1 PTGER2 RFNG HCFC1 KCTD5 UNC5C FPGS COX5B CCHCR1 NEB REXO1 TMUB1 ANKRD13D ACTN1 NIBAN2 PPP1R18 UST CEP128 MT-CO2 LYSMD4 MED24 TATDN2 MAP2K2 HSF1 NUMA1 TSPAN4 SSBP4 BSDC1 PICK1 CFP CAPG GAA FAU APOBR CARD9 AMPD2 RAB1B STEAP3 IDH2 LAMTOR4 ZFTRAF1 PCED1A DRG2 FEM1A ABCB8 PPP6R1 SLC27A1 AIFM3 MON1B SGSM2 TUBB4B SLC15A3 CCND3 CELSR2 BORCS6 ZNF512B SUN2 RHOG GPAA1 TUBA4A AKT2 NCKAP5L MIIP MPG NUCB1 LETM1 LMAN2 CLPTM1 FARSA MOB3A ADCK2 CCDC159 UBE2O
